Paper: PMC10602753
Gene lists read by software from the paper's tables and supplementary files (Rummagene). Names were converted to human gene symbols, whatever the organism studied; row order is not kept.

Column: Table_1.xlsx-Supplementary_Table_1-Unnamed_1
Caption: collection of 6,096 gene sets derived from 3,048 gene perturbation RNA-seq datasets (refer to **Supplementary Table 1**)  Click here for additional data file
Genes (1293): ARID3A ZBTB16 HSPD1 SRF CEBPA CTBP1 MAZ NIP7 EGFL6 PA2G4 CITED2 TFEB RP2 CCAR2 ATRX KAT7 MRTFA U2AF1 BATF3 PSIP1 TRIM71 HNRNPAB TFAP2C HMGB2 KRR1 BACC1 ASCL1 SHARPIN RPS19 DDX1 ELF3 RO60 INTS11 U2SURP SOX21 FUBP1 CPSF6 SMARCA2 RFX5 MGAT1 JMJD1C MLLT10 SEPHS1 EPRS1 ELAC2 ZBTB33 RPS5 AKAP12 TEAD2 RUNX3 LSG1 YAP1 DDX51 GPX1 IMPDH2 EIF3H ESRP2 OVOL1 TFIP11 IKZF1 BCL7B FTO THOC1 FXR1 ZBTB10 FBL YY1 FIP1L1 TRNAU1AP PPP1R8 FAT1 ACTB OMA1 SUGP1 DDX52 HNRNPDL GTF2B PUM1 SRSF9 PPP1R2 CIC SP140 DLL3 RAVER1 STAT1 BCOR MPG CENPA PRKCI RBM19 YTHDF2 GLRX3 NR2F2 CBX3 MITF SSRP1 ID1 METAP1 SMUG1 PPFIA1 DIMT1 TMPO CBFA2T3 MAPK6 PABPC4 PROX1 ZNF503 FKBP10 RAP1GAP ARID1A POU2AF1 RPS6KB1 TLE3 DNMT3B FOXK2 RNF181 BACH2 CNOT1 ZNF800 MYT1 IGF2BP1 LGALS4 GDPD5 MYCN SND1 BOP1 SCAF4 E2F3 IRX4 SOX2 EIF4A1 PRMT9 PAPOLA UBE2K KMT2A CDYL2 JAK2 MSI2 B2M COMP RBM15 TEX10 ZNF598 PRPF6 PAF1 THAP1 RPS10 SENP1 LARS1 GPKOW MFAP2 MARCKS PTPRN BRD7 LAD1 MYO6 SUZ12 TRIP6 CNOT2 SUB1 FOXD3 ATR GNL3 SOX4 GIGYF2 PRDM11 SFMBT1 CHD4 MTOR CNOT10 RASSF2 PTEN CHD3 RC3H1 AFF2 SIX6 TLE2 HMGA1 DDX27 CHCHD2 BLOC1S3 TCF12 FURIN SRFBP1 GDF6 PELP1 KDM1A TUT4 YWHAG TCF7L1 GALNT14 FOXP1 RECQL4 PTGES3 HNRNPUL1 EIF5A ERBB2 JUN RCC2 XRCC6 ANOS1 EXOSC9 IGF2BP2 CEBPB PDCD4 GATA1 RACK1 YEATS2 HHEX XPA ATXN1L SMAD4 ZC3HAV1 JDP2 CIZ1 MAF STAT3 FBXO11 SIX5 DEDD DOCK5 STAT6 ZBTB7B CHKA PPIG ZNF609 CFTR EED RAD21 GIPC1 RNF168 RPS2 KHSRP SMARCC1 SNRPB HOXB9 NFYB UCHL5 EP400 ZIC2 DLX1 XBP1 NUFIP2 UBR5 IGF1 NSD3 GALNT3 AARS1 SDAD1 KLF6 PARP1 BRIX1 UPF1 DOT1L BRDT PRPF38A RUNX1 JUNB NFE2L2 CNOT3 XPO5 DPF3 POLA1 IGFBP5 OBI1 MTPAP CWC27 SKA3 GPS2 ZC3H8 TUFM TEK DGCR8 AURKB MT-CO1 SKIC8 RBM39 PES1 MECP2 AKAP8 SMAD2 PROM1 UTP18 GANAB PPP1R10 SART3 TIAL1 ERO1A CXXC1 ASCC3 STAU2 HDGF CREBBP RBPJ STIM1 TGFB1 TP63 MORC2 LIN28B FLNB HOXB13 PABPC1 ZFAND3 NUCLEOLIN HAND2 TMEFF2 CNOT7 IL6R KDM6B BCL7A CHD8 IDH1 ANXA4 NKX2-5 ELL NCBP2 ENC1 NFIA POLR2G SLC4A11 MLKL HNRNPA1 LFNG TFAM DNER TYMS PUS1 FOXM1 SUGP2 DNMT3A IKZF3 PRMT1 EFTUD2 HNRNPD SDC1 EXOSC5 AGO1 RBM22 SUPT16H HNRNPK PARN PPIL4 SIRT1 DHX9 HNF1A DAZAP1 APP RPS3 CTCF NR0B1 PKM INTS12 TXNDC9 PRMT6 ADIPOR2 POU3F2 RPS25 AKAP1 BRD4 IFI16 UFM1 IRF3 ATF4 PRPF4 RBM26 AFF3 EIF2AK4 MTAP FAM120A LMNB1 LARP4 DDX21 LRWD1 METAP2 GUCY1B1 RALA EIF4A2 DDX19B HELZ TET2 HSF2 SRSF1 HOXA1 PRAM1 CBFB RBM8A ADAR SMURF1 WDR5 ZNF347 GLO1 ERCC4 MBD2 MFRP NOTCH2NLA USP15 RPL23A MAFB TBXT NFKBIA RNF113A CPSF7 FASLG MLXIP KDM3A E2F1 HOXC6 UBTF FOXD1 OGG1 SOCS3 CHERP LSM11 MCM6 SMAD5 NFE2L1 UBR7 TAF1 DIS3 SUCLG1 OTUD5 ILF3 SNRPE MYC TIAM1 CPT1A CHD7 WWTR1 PRR14L NAP1L3 MXD3 RORC SPANXA2 ZRSR2 CARM1 IRF9 MAP4K4 PIEZO1 RBM34 KDM1B HSF1 PEG10 IL6 NAA15 ZRANB1 PCF11 NCOA4 NR2C2 HOXB8 WTAP APC SET UBL5 CPSF2 MCM2 ADNP POGLUT1 NREP GDF11 CPEB4 CHUK TARDBP SERBP1 TMPRSS4 ESF1 UBE2L3 GATA3 HOXC4 SYNCRIP CHD2 NONO L1CAM CSE1L PABPN1 RPL5 BBOX1 TBX3 PCBP3 CISD2 RAE1 ATF6 PCBP2 SIX2 HOPX MTHFD1 MAK16 CEBPZ BTF3 ADGRL2 MBNL2 SMG7 NELFE NCBP1 CNOT8 JCAD ARID1B SETDB1 NANOG LIX1L FUS LDHA HNRNPA3 XPO1 NDP WDR77 ADA2 EFEMP1 EMP2 MAGOH CSTF2T TARBP2 MUC1 CCT4 RPLP0 MST1 PRDM15 DDX55 PPM1G NKX2-2 IFI27 CD274 TRIM6 WDR43 BRD9 EXOSC10 FASTKD4 DDX3X CACTIN SLTM SPIN1 CSTF2 UGP2 HDAC2 PRPF19 QPRT SLIT2 MAP2K7 RUVBL1 ETV6 SART1 SUPV3L1 STIP1 PSMA1 AQR PITX2 NFYA PUS10 LARP7 EEF2 HLTF CPSF1 GFER MTF2 CLPB HOXB4 RBM38 FOSL1 TRIM8 TUT7 EPHA2 ETS1 ZNF384 AR KCNQ2 GRHL2 ZZZ3 RPL28 USF2 BMAL1 POLK STAT5A ZC3H3 SREBF2 ATP5F1C FOXF1 S100A8 ASXL3 HNRNPL SUPT4H1 TEAD4 MED1 TREM2 AREG C1GALT1 YBX1 ZMYND8 IRAK4 PPARGC1B PTPN6 TP53 MTA1 KAT5 SKIDA1 HNF4A KAT8 ELL2 SRSF7 RBBP8 NUDT3 SOX15 DICER1 DDX24 DELE1 KIF20A TENM1 PRKAB1 SIRT6 KLF3 DPPA5 SMARCD3 EIF3A AHR ORAI3 SASH1 VDR MCRS1 NFIL3 USP51 CHCHD10 GLUD1 MDM2 EIF2S2 MYBL2 KMT5A PEBP1 C1GALT1C1 POLR1G ZNF143 PPARD HELLS TERT ESR1 HDDC3 MOCS2 STK11 ACO1 HMGN3 USP7 SEPTIN2 PDE10A AMBRA1 MPHOSPH8 AFF4 MELK ADGRE5 SCAP MYB PADI2 TRPS1 RREB1 SIN3B SCN2A SNTA1 RBL2 CYP2J2 MED12 ERN1 RELA WRN SF3A1 MACROH2A1 RB1 KLF5 EIF4G1 ATF3 POU5F1 ICE1 MAF1 NCOR2 SNAI2 DHX30 ZNF106 PROCR FIS1 KPNB1 EIF4G2 ERCC6 DROSHA ELP1 SALL4 NSD2 SRPK2 ZFP36L2 CDC73 MYBL1 HEMK2 CD83 NFATC3 PAX9 CASP8AP2 CNBP MEF2C ENG CDK8 PKNOX1 EEF1AKMT4 SNRNP70 SCAF8 UBE2C DCP2 PXN EXOSC2 USP22 RNF123 PPARGC1A STING1 MAP3K21 ETS2 SIN3A BRD2 RPS6 USP27X DDX20 CISH MNT TRAF4 KLF10 SYF2 NSUN5 CGAS GRSF1 PLAGL2 NUPR1 SKP2 KLF11 POLR2A GEMIN2 SHQ1 YBX3 TLK2 EIF2S1 TP53BP1 TRIM56 RRP9 TGM2 PTBP1 AJUBA TBL1XR1 RTF2 LUC7L2 MED9 NRAS GUCY1A1 DDX47 EIF3D DPF2 BAP1 NSUN2 ARID2 RAF1 CHD9 OGFOD1 SUPT6H TCF4 IRF4 BAZ1A TDG PDK1 UGDH SMARCD1 AUH SPTB ABT1 SOD1 ZC3H18 AP3B1 DOCK8 EIF3G HES7 LYPLA1 ELF4 NPM1 PCBP1 FOXA1 SAFB2 ZNF213 SSB KLF7 KLF4 LOXL2 EIF6 MIEN1 RNF20 EIF4E BAHCC1 PRDM1 WRAP53 TAF9 PPP1R13L PDX1 TINCR STAG1 ARNT TET1 GATAD2A SATB1 MBNL1 POLR1D STAG2 USP11 MAPKAPK5 ZFP90 CCNK ITGA2 SF3B3 DKC1 IRF1 DDX6 BCL6 BOD1 XRCC5 ELAVL1 CEBPD PTPN2 MEIS2 IQANK1 PHF10 BCL11B ZFX SNRPC FXR2 SGK1 OGT MTF1 PSMD13 KRAS SRSF5 BCL11A EWSR1 ZRANB2 TRAF3IP2 PNPT1 ASCL2 GRWD1 PAX2 TOPBP1 HNRNPC GRIN2B USP34 SMC1A TCF21 SF3B1 SNAI1 HPS1 NOLC1 CDK11B TRA2A PDPN NUDT21 AGO3 TSR2 PHF14 CTNNB1 SF3B5 KDM5A RBMS1 ZNF622 PHB2 DHX36 ZNF217 BCL2L10 TCF19 HPRT1 CHD1 LDB1 MYCL FMR1 ASAP2 SRSF3 SMNDC1 HNF1B LCLAT1 RBM14 UPF2 SIK3 BARD1 JUND ZC3H11A PAX7 SF1 G3BP2 EHMT2 ZEB1 PAK4 NKRF LIMK1 ZNF281 ESRRA METTL3 KDM6A HNRNPF MSI1 LCN2 TAFAZZIN DDX39B AGO2 ADORA1 HCFC1 ABCE1 BRCA1 PRDX2 GCG YEATS4 ARID4B TBPL1 PUF60 TAL1 SLIRP NUSAP1 EIF4E2 EIF2B3 KMT2D RPS6KA5 IER5 MAPK7 ETF1 FUBP3 SMN1 HNRNPM RPL11 CCAR1 LMTK2 PITX1 BRD8 CSTF1 NR1H4 USP28 CPSF3 DAZAP2 HECTD1 PRPF3 EHMT1 ADSL POFUT1 ATXN2 TPR STAT2 PARP2 RTF1 RNF6 TMED9 ZNF335 NEDD9 SRSF4 KCNK1 SOX11 MATR3 RPS6KB2 STAU1 HNRNPU TNFAIP8 SETD7 HNRNPLL SRSF2 ZFP64 PMVK TLR2 PRKG1 SLFN11 NBAS NFATC1 SMG6 EXOSC3 ABCF1 HSPA5 RBM25 MOV10 ABCA12 N4BP3 FGF13 SKIC2 SMARCD2 TMEM119 AATF MEPCE MAP3K7 SPINDOC PTP4A1 PEX5 CCNF SOX9 PRPF39 SOX6 SREBF1 ATP7B TRA2B ZNF410 CELSR2 MYRF PIK3CA AGGF1 ERCC5 MEN1 TIA1 NEMF EZH1 IMPDH1 TCF7L2 C9 SCD TIPARP XAB2 G3BP1 PAN2 EIF2AK3 UBE2I DNAJC21 CKAP4 H2AZ1 NIPBL EP300 RRM2 NTNG1 LIN54 SF3B4 TADA2B SNRNP200 BANF1 SFRP2 SF3A2 BLM AKAP8L MLX CDC40 B4GALT5 EZH2 PHF2 MCM7 PHF20L1 TNRC6A DDX5 HAND1 GSPT2 CIRBP PGR RBFOX2 NOL12 ERF LMNA EIF2AK1 TFDP1 UBE2B BUB3 METTL18 TP73 UTP3 APOBEC3C EIF3L RYBP MDK CENPI GARS1 GSTO1 SRSF6 CIT WBP11 PLCG2 FBXW7 COP1 TLE5 PDGFRB ROBO1 POM121 EHF HPSE IDH3A PHF20 KDM4A SMARCA4 FOXE3 XRN1 RNF187 PRRX1 WDR3 SRP68 HINFP SPRR5 PDCD10 PHF6 LIN28A RPL18 BHLHE41 INTS8 RBMX BCCIP SETD2 EXOC5 RUVBL2 KHDRBS1 CDYL PRPF8 INSR PALB2 TRPV2 SLFN5 IMMP1L SF3A3 GSK3B FOXC1 LMO1 UHRF1 PLAGL1 RBM47 GAS1 KMT2C KDM5D CALR ETV4 GPRC5A E4F1 RNF2 ARID5B BACH1 ERG ERI2 NSUN6 MED25 IGF2BP3 SUV39H1 LPAR2 SMYD3 PML MALT1 UBE3A BRCA2 APEX1 DNMT1 CHAF1B DDX59 ZNF574 ASCC1 RBM27 TRIM28 GEMIN5 ALKBH5 FES ZBP1 ATF7IP AURKA ZCCHC4 LSM7 ESR2 FKBP4 KIF1C RIOK3 ASXL1 EIF4A3 HDGFL2 STRN3 EPAS1 CDK12 REN PBRM1 ZEB2 EIF4B BCLAF1 ANLN FLI1 CPPED1 QKI PRPF31 FEN1 HNRNPH1 IKZF5 CHAF1A GLI1 FASTKD2 U2AF2 ABCB6 DLGAP2 HDAC1 PUM2 CHTOP HNRNPA0 UFSP2 BEGAIN GTF2F1 ZFPM2 ASTN2 SMO KDM2B PABIR1 PRMT5 IFIT2 THAP11 TBP DDX54 RPS11 TFE3 OXR1 IMP3 ZNF395 ANXA2 ILF2 CELF1 PAX6 YTHDC2 FOXA2 KMT5C PIWIL1 PHF19 COX4I1 SKI FOXO1 DDX28 BUD13 STRIP1 SRRT SLBP HDAC7 PPP3CC DPF1 KLF15 CRNKL1 BMPR2 TSHZ1 SIRT7 NUP35 DNAJC2 PCLAF GATA2 DTX3L ONECUT2 TMEM102 SORL1 TLK1 B4GALNT1 KLF2 TCF3 PRKAA1 XPC APTX PNN TNRC6C SAFB ZMYND11 ZMAT3 SBDS METTL1 IRF2BP2 METTL14 SLC39A7 BCL9 BMI1 MTREX H3-3A SON TLR10 PTGS2 SMAD3 MARK2 ALKBH1 SNW1 DUS3L COPS2 ASH1L OTUD6B TAF15 RECQL NCOA3 PER2 NNT RBM17 XRN2 SP1 SYK RPS3A CWC22 ITGAV DHX8 MEOX1 FOXK1 DAXX SMARCB1 JARID2 ATXN7L3 HNRNPA2B1 DISC1 SP2 HAPSTR1 ZFR NR2E3 TNFRSF1A C9orf72 HUWE1 CDK7 NRDE2 KAT2B NSUN4 SFPQ CCDC124 MAX MESP2

Column: Table_1.xlsx-Supplementary_Table_1-Unnamed_2
Caption: collection of 6,096 gene sets derived from 3,048 gene perturbation RNA-seq datasets (refer to **Supplementary Table 1**)  Click here for additional data file
Genes (1313): TP73 IL6R COP1 NEDD9 ETF1 ASCC3 PELP1 MED12 TCF21 CENPI SKIDA1 EFTUD2 PPP1R2 KDM1A MECP2 HNRNPL ERG SOX15 SIX5 EIF4G2 RAB27A NUP35 CNOT1 MEF2C EIF4A1 DOT1L DAZAP2 RECQL DICER1 PPIL4 SNAI2 TGFB1 GCG TCF12 HNRNPDL CDC40 PAPOLA HSPA5 TARBP2 FLI1 INTS11 UBE2K CHKA RBM25 ZFR SIRT1 TNFAIP8 PROM1 DELE1 KAT8 TEAD4 SMAD2 FIP1L1 BRD9 TXNDC9 DHX9 ZRANB1 MAP3K7 APP RUNX1 POU3F2 OGT SMARCD2 HUWE1 BCL9 RBM17 SKIC2 MELK CNOT3 ELAC2 ITGAV TCF19 BACH2 ESR1 SETDB1 LGALS4 MED1 KRR1 PEX5 EIF3L DDX3X ADIPOR2 SFPQ PPARG HSPD1 SMN1 EWSR1 RAP1GAP USP22 LMTK2 BCL7A SMNDC1 HMGB2 LAD1 ELL2 SEPHS1 BCL7B ARID1A E4F1 SOCS3 MPHOSPH8 HNF4A PTP4A1 PAK4 SMARCD1 SMARCA2 EIF2B3 NR0B1 TMEM102 KDM5A XRN2 GAS1 CLPB ZC3H18 FOXA2 TBP FXR2 YEATS4 TLE3 CFTR SRSF6 BAHCC1 RAVER1 EIF3D ERI2 TRIM71 NDP ZNF217 PHB2 MTF1 MED25 RBM8A ETV4 ILF2 PRPF39 ZZZ3 KHDRBS1 GSTO1 KHSRP SKI MESP2 LCLAT1 SHARPIN HOXC4 EIF4G1 TAF15 PEBP1 KLF4 CPSF3 HNRNPLL C9orf72 PARP2 CELSR2 CACNA1H NCBP2 RC3H1 EXOSC9 SUV39H1 RCC2 GPRC5A BOD1 EHMT1 RNF123 MBNL1 MAK16 BCL2L10 XRCC6 TRA2B YBX3 IMMP1L GNL3 ARID4B IFI27 KLF3 TFIP11 CNOT7 ATP5F1C STAU1 MYCN LDHA STAT2 SATB1 TLR2 SENP1 AGO1 SASH1 PPP1R10 RPLP0 SDAD1 PIK3CA IER5 OTUD6B QPRT PER2 MYRF BEGAIN ATF4 NREP ESRRA ATR EHMT2 CPSF7 IGF2BP2 ONECUT2 FKBP10 EIF5A RPS2 PHF10 RPL28 PSIP1 BOP1 ABCB6 LMO1 PITX2 IMP3 ASH1L KIF1C PRMT5 MSI2 C1GALT1C1 DISC1 PUM2 NRDE2 TOPBP1 ENG H2AB1 RNF2 GATAD2A GPS2 TMEFF2 SART3 CCNF PLAGL1 TBL1XR1 PRMT6 ABCF1 DKC1 YY1 ZFP36L2 ATF2 HOXB13 AREG LYPLA1 ZFPM2 MARCKS DOCK8 NCOA4 MED9 ASXL1 ETV6 TREM2 IDH3A MNT FOXC1 SPIN1 ENC1 DDX27 AATF AURKB EIF4B CACTIN CBX3 NOLC1 SLC4A11 CISH BCL6 NSD3 ROBO1 AKAP8 CHD4 SERBP1 EXOSC2 KDM3A MCM7 CPEB4 CHERP ASCL2 GANAB FGF13 RACK1 TAF1 ZBP1 MEIS2 RBM14 TIPARP UBL5 MAX GUCY1B1 IKZF5 MITF TCF3 E2F1 PRKAB1 AGO2 RPS10 PCBP3 KPNB1 ZNF281 TEX10 TENM1 HOPX BLM IKZF3 RBM38 TLE2 RPS6KB1 PIEZO1 RUVBL1 SPANXA2 PPP1R13L USP28 THOC1 DLX1 RAB1A PSMA1 TERT NFE2L1 FOXE3 STAT5A UTP3 WDR5 INSR BCL11A HMGA1 WTAP AARS1 PKNOX1 PARP1 E2F3 AKAP13 CCT4 HNRNPM PADI2 KLF11 RPS25 POLR2G SKP2 TSHZ1 EXOC5 USP51 ADA2 ANXA2 SDC1 FAT1 DDX24 EEF2 RNF113A KAT7 C1GALT1 PDCD4 RBM39 PHF14 SOX11 JAK2 ABT1 FOXK2 FOXP1 HELZ ELP1 XRN1 FURIN ARNT ZNF598 TAL1 SYF2 MEOX1 DDX19B DAZAP1 SMYD3 RPS6KB2 FMR1 NR2F2 SLIT2 DIS3 G3BP2 DROSHA MTA1 TRAF3IP2 TLE5 EPHA2 WIPI1 WDR43 IGFBP5 RPS3 PABPC1 PBRM1 LIN28B NR1H4 ERBB2 HDAC7 XPC WDR77 NONO RBM26 PTBP2 ATRX RNF168 RP2 BHLHE41 COMP ADORA1 STAG2 CSTF2T DCP2 MAP2K7 TNRC6A PRPF6 CKAP4 DDX28 SUCLG1 SF1 TUT4 MBNL2 ZNF410 NOL12 DDX39B TAFAZZIN BRD2 RBL2 PDE10A EMP2 HDGF ZC3HAV1 LOXL2 ZEB2 CDYL2 CDK11B AKAP1 HMGN3 NSUN2 NIPBL MFAP2 DDX52 PALB2 PUS10 TP53BP1 UBE3A SRSF3 CCAR1 CEBPD RBPJ FOXM1 ZC3H8 MTPAP PTPN6 NUDT3 MEPCE TEK HBS1L NR2E3 HNRNPA3 MYT1 RPS5 POU2AF1 RBMS1 SOX9 DIMT1 TFEB SET SNAI1 FOSL1 ZBTB7B CHCHD10 SLBP FUS ARID5B CSE1L TRA2A KDM4A USP27X ZMAT3 GPX1 MIEN1 ARID1B RNF6 SOX2 ZFX IGF1 N4BP3 ZBTB16 SCAP PLAGL2 MALT1 RPL11 CREBBP OBI1 IL6 PRPF31 CIRBP TFAP2C CNOT10 FXR1 TET2 SRSF2 ALKBH1 AKIRIN2 SPI1 WWTR1 HSF1 TNRC6C POFUT1 STAT3 SKA3 HNRNPC IRF3 TP63 ETS1 NUFIP2 EIF2AK1 TCF7L1 SLFN5 MYBL2 AFF4 DDX54 ASAP2 DOCK5 ATF3 CHUK FBL PKN1 RBM47 EGFL6 NPM1 RFX5 PMVK SIRT6 ZEB1 RPL5 DPF2 PROX1 NFE2L2 ZNF335 HAND2 TAF9 YWHAG SFRP2 XBP1 DHX36 NKX2-5 SFMBT1 MORC2 SKIC8 CHD8 KMT5A TLK1 MARK2 H2AZ1 BMI1 ZIC2 SP1 NFATC1 LFNG ELF4 RO60 FOXK1 POGLUT1 NFIL3 B2M PGR ETS2 KLF6 TSR2 UBE2C STING1 MOV10 TIA1 PML TBX3 ATXN7L3 DAXX SETD2 SMAD3 NCOA1 GARS1 TIAM1 TRIP6 LDB1 EHF MLKL RPS11 HNRNPAB AFF2 UGDH RBM27 FLNB EED SLTM OMA1 TBPL1 GLI1 DNMT1 TRIM56 YTHDC2 CHD9 DPF1 CHD1 WRN DDX59 ERF ESRP2 NSUN6 DDX6 ZFAND3 SP140 CNOT8 XPO1 SIX6 SCD SOX4 MXD3 AQR SRF SUPT16H MAF PAX2 ADGRE5 EFEMP1 PRDM11 PDPN CNOT2 NUDT21 SF3B1 MST1 SAFB2 LIMK1 ZFP90 UPF2 WBP11 TYMS NAA15 GATA2 TINCR S100A8 DNAJC2 ZMYND11 ASXL3 TFAM KCNK1 RAF1 DDX55 NSUN4 KDM5D SNTA1 BCCIP PRKAA1 POLR1G GIGYF2 SGK1 CCAR2 SCAF4 CENPA SON CEBPZ PHF20L1 MAPK7 ATXN2 FOXD1 MSI1 AMBRA1 IGF2BP1 SMO WRAP53 SF3B5 GDF11 FUBP3 TET1 ZRSR2 CD274 NUCLEOLIN BCLAF1 BACH1 NUPR1 AJUBA PUM1 PITX1 SRSF5 MLX PTGS2 RECQL4 DDX1 SRP68 MCM6 STAG1 SMC1A GFER FASTKD2 HOXB4 GRHL2 UFSP2 NCOA3 MDK POLR2A AR SSB RPS3A NFKBIA CTBP1 ANOS1 JCAD MYO6 EXOSC5 TCF7L2 NTNG1 ATF6 UBE2L3 TIAL1 SIN3A LARS1 GSPT2 PABPN1 PHF20 STRIP1 RBBP8 CARM1 DHX8 RALA KMT2A NNT IGF2BP3 EIF4A2 KLF2 GALNT14 ACTB FKBP4 KDM6B ELAVL1 GPKOW GEMIN2 PCBP1 AGGF1 PRPF19 ARID2 B4GALT5 CDK8 KDM6A ZNF800 TRIM28 SND1 GIPC1 KDM2B IMPDH1 HOXC6 KLF10 RNF20 SMAD4 HDAC1 PDGFRB ADAR SBDS MTAP ZC3H3 EEF1AKMT4 UBR7 HCFC1 EIF3A HHEX SF3B4 CPPED1 NSD2 SF3B3 PSMD13 PIWIL1 USP7 RBM19 PTEN CTNND1 TCF4 PRRX1 PTGES3 PROCR HLTF NAP1L3 BACC1 CSTF2 SRSF9 LMNA SPINDOC POLK TF SUPT6H PUS1 EIF2S1 ERO1A UBE2B PRKCI ILF3 IRF9 SMARCA4 IRF1 FOXF1 HPS1 SETD1B IFIT2 RBMX YAP1 GSK3B LARP4 RAB7A TFE3 SNRPE TLR10 SRPK2 ZFP64 RRP9 B4GALNT1 XRCC5 ZNF347 ERCC5 CGAS APEX1 PARN MDM2 STIP1 TMEM18 MBD2 GATA1 AHR ACO1 BCOR IQANK1 PRDX2 TMED9 SETD7 BUB3 RB1 KLF5 PRMT1 FIS1 MAZ LUC7L2 NEMF SMARCB1 HINFP SYK EIF2AK4 FTO TLK2 NUSAP1 BANF1 TRIM8 CRNKL1 ZNF143 COPS2 C9 SUB1 WDR3 GRSF1 LSM7 TGM2 AKAP8L SMARCD3 DPPA5 EPAS1 MAGOH DDX20 EZH2 TRNAU1AP EXOSC10 GEMIN5 PNPT1 HNRNPA2B1 ATXN1L OVOL1 EIF4E2 HDGFL2 BAZ1A PPFIA1 NFYB RNF187 EIF6 PDXP MPG POLA1 HPRT1 MYB NANOG PPARGC1A MYC RORC METAP1 CSTF1 CHCHD2 RAE1 JMJD1C SUPV3L1 GRWD1 SYNCRIP SRRT NKRF LSM11 DDX47 PHF2 CBFB METTL18 CTCF TPR SUPT4H1 XPA NCOR2 HEMK2 PRDM1 CALR PRPF4 ASTN2 AFF1 UPF1 CHTOP DGCR8 NRAS STAT1 TARDBP SOX6 UTP18 BATF3 UHRF1 MAP3K21 RPL23A TADA2B EP400 CPSF6 MCRS1 U2AF2 HNRNPA0 GLO1 CDK7 SMURF1 TBXT BARD1 ZNF384 PHF6 JDP2 OGG1 CBFA2T3 CIC RPS19 CDC73 UBR5 ZNF622 PLCG2 HNF1B AP3B1 RBFOX2 TRIM6 MAPKAPK5 CEBPB FEN1 RAD21 FBXO11 MAFB USP34 MRTFA NFIA STAU2 EIF4E GDF6 EIF3H HSF2 DLL3 EZH1 CHAF1B METTL1 YTHDF2 ESR2 GUCY1A1 PAN2 SLC39A7 RUVBL2 HNRNPD SRSF7 AKAP12 ALKBH5 EP300 RRM2 IKZF1 RELA ELL L1CAM PNN U2SURP TMPO BUD13 HNRNPU DNAJC21 NKX2-2 ABCE1 PABPC4 TDG PCBP2 ERN1 CD83 INTS12 BBOX1 CCNK ZBTB33 U2AF1 PTBP1 FUBP1 MOCS2 THAP1 APOBEC3C ZMYND8 HDAC2 PTPN2 CPSF2 TP53 CASP8AP2 MEN1 RBM34 PRPF3 MACROH2A1 MTREX ADNP PXN ANXA4 HES7 CITED2 METTL14 KAT5 FAM120A SMG7 EIF2S2 LSG1 SRFBP1 MAPK6 CELF1 GDPD5 MTOR DNER DNMT3A KMT5C EIF2AK3 PRKG1 KLF15 METAP2 GALNT3 SIN3B NFATC3 MYBL1 TRPV2 HNRNPH1 MLXIP JUN THAP11 TFDP1 SUGP2 BLOC1S3 CPT1A ZNF213 SIRT7 FOXO1 HNRNPA1 SALL4 TRPS1 RYBP SNRNP70 BMPR2 STAT6 PPM1G ABCA12 SAFB COX4I1 APC ITGA2 EXOSC3 PCF11 ARID3A ASCC1 IRF2BP2 OXR1 PRPF8 HAPSTR1 IFI16 USF2 SPTB SCAF8 BRD8 PPARD HNRNPK TRAF4 DEDD HNRNPUL1 TNFRSF1A MLLT10 AFF3 ORAI3 CHAF1A TMEM119 PPP1R8 MTHFD1 GATA3 NR2C2 LARP7 XPO5 ZNF609 SQSTM1 SP2 MCM2 FOXA1 PDK1 CXXC1 CISD2 ZNF574 LCN2 MYCL MGAT1 KCNQ2 DDX51 BMAL1 NCBP1 BRCA1 SRSF4 POLR1D STRN3 ELF3 ZNF395 SIX2 CHD3 SRSF1 QKI HOXB8 CIZ1 OTUD5 UBE2I METTL3 PRPF38A DHX30 LIX1L ERCC4 FES GTF2F1 RBM22 CHD7 PAX7 ERCC6 KIF20A USP11 EPRS1 PRDM15 SREBF1 CNBP LMNB1 MKI67 JARID2 SNRNP200 UCHL5 TEAD2 STK11 MTF2 DTX3L VDR SLIRP SEPTIN2 ATP7B PUF60 SMG6 CHD2 GRIN2B IRAK4 RASSF2 RPL18 PAX9 NBAS POM121 USP15 RTF2 SMARCC1 NFYA PKM EIF4A3 CPSF1 IRF4 ID1 HNRNPF PRAM1 SMUG1 SF3A2 AUH PPARGC1B FASTKD4 UFM1 BRD7 BRDT TUFM ICE1 HNF1A MATR3 SUZ12 IDH1 ADGRL2 SMAD5 FOXD3 PPP3CC MUC1 RPS6KA5 ZNF106 SORL1 DDX21 ZNF503 JUND FBXW7 YBX1 ESF1 MAP4K4 BAP1 CIT STIM1 GLRX3 SNRPC LPAR2 SF3A3 HOXB9 BRD4 DDX5 RIOK3 PPIG SUGP1 JUNB PA2G4 YEATS2 RTF1 LIN54 INTS8 MAF1 DUS3L SNW1 SNRPB HECTD1 CWC27 RPS6 ADSL CCDC124 IRX4 HELLS RREB1 SHQ1 IMPDH2 RNF181 NELFE BCL11B KMT2C CTNNB1 NOTCH2NLA TUT7 G3BP1 ZBTB10 DNMT3B BRCA2 SIK3 PRMT9 PTPRN PEG10 NSUN5 ZC3H11A BTF3 HPSE PAX6 MFRP PAF1 UGP2 AURKA HOXA1 SSRP1 AAMDC KLF7 PDCD10 RBM15 XAB2 APTX HAND1 PDX1 SREBF2 CDYL NIP7 DPF3 KRAS SCN2A REN SART1 SF3A1 GTF2B H3-3A PHF19 LRWD1 OGFOD1 PRR14L ASCL1 SLFN11 ZCCHC4 CYP2J2 CDK12 PES1 SOX21 SPRR5 SOD1 ATF7IP LIN28A EIF3G UBTF DLGAP2 KMT2D CEBPA TMPRSS4 RUNX3 ZRANB2 CWC22 FASLG ANLN GLUD1 POU5F1 KDM1B BRIX1 RNASEL AGO3

Column: Table_1.xlsx-Supplementary_Table_5-Supplementary_Table_5_The_RCB-related_gene_signatures_affecting_the_DRFS_identified_by_101_kinds_of_prediction_machine_learning_algorithms
Caption: collection of 6,096 gene sets derived from 3,048 gene perturbation RNA-seq datasets (refer to **Supplementary Table 1**)  Click here for additional data file
Genes (150): PAX6 INPP4B MLPH PRSS23 TSPAN1 DHRS2 AGR2 VASH2 TPBG TRPV6 PLAT SLC44A4 CCND1 CHST15 SCUBE2 SERPINA6 HSPB8 TMC5 MAPT CSN3 COL4A5 CBS CAMK2N1 SLC7A8 CA12 FAM110B VGLL1 SPDEF BCAS1 PRKD3 DACH1 ANP32E CHAD MUC1 COL9A3 TSPAN13 CALML5 SYT1 TNNT1 IGFBP4 SLC39A6 IL6ST ESR1 CLGN SCGB2A2 UGCG SIX3 BMPR1B ABLIM3 GPRC5A TTLL4 CFAP69 GCNT2 CSRP2 SCGB2A1 CRABP1 MYO10 CD24 TOX3 GFRA1 CRIP1 ECM1 EN1 DEK FABP5 XBP1 SEMA3C PIP MISP SERPINA5 TFF3 TBX3 AGTR1 UGT8 TMSB15B ANXA9 KCNK15 TBC1D9 PGBD5 METRN SOX11 LY6D ASS1 KRT18 MSMB GASK1B FOXA1 PDZK1 SCCPDH RHOB KRT16 MSLN ZIC1 CYP2B6 CEACAM6 TMEM158 IL12RB2 PNPLA4 ART3 TFAP2B CTSV CPE UBE2E3 LMO4 INPP5J HSD17B2 GATA3 DNAJC12 GREB1 MUC16 ABAT CDKN2A SLC16A6 HSPB1 RNF144A DSC2 ADIRF CYP39A1 TFF1 KCNE4 SCGB1D2 GALNT7 NOVA1 CYP4B1 TNFRSF21 DNALI1 PADI2 CPB1 GJA1 ELOVL2 RAI2 TCIM GALNT6 MRAS DCPH1 GAMT SLC2A10 RRAGD WWP1 EEF1A2 MATN3 SERPINH1 NAT1 CGA GPRC5C CLSTN2 STC2 PDE9A COX6C PGR

Column: Table_1.xlsx-Supplementary_Table_6-Unnamed_1
Caption: collection of 6,096 gene sets derived from 3,048 gene perturbation RNA-seq datasets (refer to **Supplementary Table 1**)  Click here for additional data file
Genes (295): BRD8 KMT2A SP2 KDM2B XRCC5 HEMK2 CEBPD SBDS TGM2 ROBO1 GRHL2 NKX2-5 PUS10 CISH ETS2 MAPK7 LDB1 EZH2 PAF1 SETDB1 ZMAT3 DNAJC2 RELA STIM1 PUM2 EWSR1 U2AF2 HNRNPH1 SMARCA4 TP53BP1 GPKOW TRPS1 MYC FLI1 ATF4 APOBEC3C TP53 NFE2L2 YBX1 NUDT3 SMAD3 LIN28A YAP1 SFMBT1 TINCR SMARCB1 TMEFF2 B4GALT5 CNOT7 KLF5 ZBP1 ERBB2 DDX59 SUPT6H PRAM1 AR METTL3 TSHZ1 KRAS ELL GATA3 RBPJ CPT1A EXOC5 TRIM8 DDX5 GPRC5A BAP1 ETS1 HINFP MITF FOXD1 BRD4 HNRNPA2B1 STAT3 BLM UHRF1 PUF60 FMR1 NFIA USP27X TCF7L2 TAFAZZIN ABT1 AGO1 ZNF217 TLE3 RBM27 POM121 HDAC1 NSD2 ZIC2 ZFP90 AJUBA PRPF3 NPM1 CIRBP DDX39B NIP7 RAE1 TIAL1 DNER ZEB1 FOXO1 TFEB SLBP USP22 HNRNPLL IGF2BP2 PAK4 EEF2 AKAP8 THOC1 ZFR MCM2 OXR1 BUD13 KIF1C DHX30 HNRNPL MBNL1 NONO ASCC1 AUH RPL18 PHF6 CALR TRIM56 RPS10 CREBBP EEF1AKMT4 ESF1 SRSF5 PTPRN GRSF1 CTNNB1 TRA2B CNOT10 SKP2 TREM2 PRMT6 BRCA1 EIF2S1 CDK7 SFRP2 KLF4 ELF4 TEAD4 SRF YTHDC2 UBR5 SMAD4 CHD8 EXOSC2 ZNF213 STAG2 IRF2BP2 GATA2 KHSRP ZBTB16 ILF3 ZNF622 RBM39 EIF2AK3 NEDD9 CHD7 USP11 HDDC3 RBBP8 ATP5F1C SUPV3L1 RPS3 CHAF1B ELAVL1 XRN1 GDF6 ADAR RC3H1 MOV10 KDM5A EIF4A1 MUC1 AFF2 CPSF1 METAP1 IL6R CTCF NUSAP1 STAU1 FXR1 YEATS2 KAT8 PARP2 APC SAFB2 GEMIN5 RAD21 MSI2 SMUG1 ZC3H8 DDX47 NDP FTO RPLP0 SMARCA2 PPARGC1A SNRNP200 FBL DDX28 EP300 HMGB2 FKBP4 STAG1 HNF4A NAA15 NR2F2 KLF10 NUFIP2 YWHAG KDM3A DGCR8 USP34 KDM1A DDX1 H2AZ1 IGF2BP1 POGLUT1 TET1 ARID2 FURIN BCL11A BCLAF1 SRSF6 DNMT1 TP63 H3-3A SLTM EP400 PDCD4 SLC39A7 ATXN1L SIRT6 STK11 FGF13 DDX54 ATF7IP SLC4A11 SOX6 FKBP10 RB1 LCN2 FOXA1 IL6 CELF1 RPL11 PTEN TET2 CDK12 METTL14 RORC RBMX MED25 YEATS4 HNRNPC KDM4A AGO2 CHKA AKAP8L ZZZ3 ARID1A PES1 CHD9 APP PMVK FUBP1 HNF1A GPS2 SNRNP70 DDX21 SART3 UPF1 HNRNPM NRAS RUNX1 PIEZO1 MELK MTHFD1 HDGF FIS1 ZC3HAV1 EIF4G2 FASLG DAZAP1 SMAD5 CPSF6

Column: Table_1.xlsx-Supplementary_Table_6-Unnamed_2
Caption: collection of 6,096 gene sets derived from 3,048 gene perturbation RNA-seq datasets (refer to **Supplementary Table 1**)  Click here for additional data file
Genes (301): AKAP8L SLTM IRF2BP2 ATP5F1C SETDB1 RBPJ KRAS MELK EXOSC3 SLC4A11 SBDS SKP2 TREM2 ZBP1 ETS2 SRSF6 IL6R ZNF217 RORC IL6 PUM2 KDM1A TSHZ1 PARP2 FOXO1 GRHL2 TMEFF2 CTCF GPRC5A ATF7IP PRAM1 CELF1 TLE3 MBNL1 MAPK7 NAA15 RBM39 LDB1 EIF2AK3 DDX54 DNMT1 MYC YAP1 EEF2 ATF4 CPSF1 H2AZ1 PUF60 SAFB2 SMARCA4 ATXN1L KMT2A KAT8 SP2 GATA2 HNRNPC HNRNPL UHRF1 IGF2BP2 METTL3 NSD2 POGLUT1 NIP7 TRA2B FUBP1 FOXA1 STIM1 ZC3HAV1 CIRBP NRAS NUDT3 LCN2 STAG1 AJUBA GDF6 CHD8 KDM4A CPSF6 HEMK2 HNRNPM YBX1 TEAD4 AKAP8 BUD13 CTNNB1 AGO2 BLM HINFP TP53 KLF10 PAF1 GRSF1 OXR1 HMGB2 ZC3H8 SFRP2 USP27X PRPF3 KHSRP DAZAP1 HNRNPA2B1 PTPRN MED25 TMEM18 ILF3 FKBP10 EIF4A1 DDX47 BCLAF1 LIN28A ELL U2AF2 SMAD4 SRSF5 PTEN NONO GPS2 DHX30 FMR1 POM121 AURKA RB1 TET1 NFE2L2 STK11 SNRNP70 THOC1 GATA3 NR2F2 EP300 TRIM8 AUH MITF SLBP METTL14 RPL11 DNAJC2 SMAD3 ZEB1 SFMBT1 HNRNPLL FGF13 TCF7L2 MTHFD1 RPL18 APP ELAVL1 TFEB SART3 ERBB2 ZNF622 RBBP8 KIF1C DDX39B CREBBP DNER NEDD9 DDX21 NDP DGCR8 NUFIP2 ARID1A FBL FLI1 IGF2BP1 CHKA ESRRA DDX1 CDK7 ADAR PES1 FKBP4 UBR5 FXR1 CNOT10 CDK12 SMARCA2 EXOSC2 ROBO1 STAT3 CALR FOXD1 BRD8 XRN1 ZZZ3 BRCA1 H3-3A USP11 ZMAT3 KDM5A FTO SMARCB1 TIAL1 AKAP13 ELF4 TP63 FASLG APC RAE1 UPF1 ABT1 CHAF1B RBMX CNOT7 AGO1 METAP1 PHF6 CHD7 XRCC5 ZBTB16 ETS1 PPARG HNRNPH1 BRD4 ARID2 MCM2 ZIC2 STAG2 KLF5 MOV10 AR NUSAP1 TRPS1 TET2 YWHAG HDAC1 SIRT6 RPLP0 EIF4G2 PUS10 SUPT6H STAU1 SUPV3L1 TAFAZZIN KDM3A BCL11A NFIA EXOC5 GEMIN5 PIEZO1 PDCD4 USP22 BAP1 SOX6 RBM27 NPM1 ESF1 EP400 YTHDC2 CPT1A HDGF EIF2S1 TRIM56 PPARGC1A AFF2 B4GALT5 USP34 ASCC1 TINCR YEATS4 KLF4 DDX28 SRF MUC1 SMUG1 GPKOW PMVK CACTIN YEATS2 RELA ZNF213 SLC39A7 PRMT6 RAD21 EWSR1 SMAD5 ZFR RPS10 HNF4A RPS3 APOBEC3C DDX5 FIS1 ZFP90 RUNX1 KDM2B EZH2 ATF2 PAK4 CEBPD TP53BP1 CISH EEF1AKMT4 SNRNP200 NKX2-5 CHD9 RC3H1 MSI2 DDX59 TGM2 FURIN

Column: Table_1.xlsx-Supplementary_Table_9-Unnamed_1
Caption: collection of 6,096 gene sets derived from 3,048 gene perturbation RNA-seq datasets (refer to **Supplementary Table 1**)  Click here for additional data file
Genes (15): TMC5 UGT8 MAPT ASS1 GAMT XBP1 GPRC5A SCUBE2 SLC39A6 TBC1D9 CYP2B6 TMSB15B CHST15 GATA3 COX6C
